Paper: PMC10806268 (part 94 of 167)
Source: Rummagene, which extracts columns of genes from supplementary tables. Genes are given as human symbols even where the study used another organism, and not in the table's order.

Column: mmc5.xlsx-h_all_v2022_1_Hs_symbols-Unnamed_302
Genes (654): A2M, AAR2, ABCA2, ABCB9, ABCC3, ABCG1, ABRAXAS1, ACSM4, ACTBL2, ACTN2, ADCY4, ADGRB3, AGFG1, AGO4, AGT, AIF1, AIM2, AKT1S1, AKT2, ALB, ALCAM, ALOX15B, AMER3, AMN1, ANAPC11, ANO6, ANXA1, AOC1, APBB1, APC, APLP2, APPL1, APPL2, APRT, APTX, ARHGAP26, ARHGAP35, ARRB1, ARRB2, ATAD5, ATF3, ATP6AP1, ATRX, AURKAIP1, AVPR1B, B3GNT7, B4GALT1, BANK1, BAX, BBS12, BCAR1, BCL2, BCR, BDNF, BICD2, BMAL2, BMP2, BMP4, BMPR2, BPIFA1, BRIP1, BRK1, BRWD3, BZW2, C1QA, C1QTNF6, C3, C5, CAB39, CACNG1, CALHM5, CALHM6, CALM3, CALR, CAMK2D, CAMSAP2, CAND1, CAPRIN1, CASP9, CAT, CBFA2T3, CBLB, CBLL2, CCL3L3, CCL5, CD19, CD3E, CD47, CD74, CD81, CD86, CD8A, CDC25B, CDH23, CDHR5, CDK1, CDK16, CDKN1B, CDT1, CEACAM1, CEMIP, CHMP1A, CHMP3, CHMP5, CHMP7, CHP2, CHUK, CKAP2, CLIP4, CLPB, CNOT4, CNTN2, COA6, COL20A1, CRB1, CRIPTO, CRPPA, CSRP3, CTTN, CUL5, CUL9, CXCL9, CXCR2, CXCR5, CYTIP, DAP, DDHD1, DEFA3, DEFA6, DEFB135, DEGS1, DENND4B, DENND4C, DGKH, DGKQ, DIABLO, DLGAP3, DMAC2L, DNAH12, DNASE1L2, DNM2, DNMT1, DRAXIN, DRD1, DRD2, DRD4, DSN1, DTX3L, DUSP22, DUSP9, DYNLT1, E2F1, E2F3, EDNRB, EEF2K, EGFR, EGR4, EIF2AK4, EIF4A1, ELAC2, ELN, EN1, ENO3, ENTPD7, EPB41L4B, EPHA2, EPHA3, EPHA4, EPHB3, ERCC6, ETHE1, EXOSC6, FAR1, FASLG, FBP1, FBXO4, FBXO7, FCER1G, FCGR2B, FERMT1, FEZF2, FGF10, FGL1, FLCN, FLVCR1, FOXA1, FOXD2, FOXE3, FOXJ2, FOXO3, FPGT, FUCA1, FYN, FZD1, FZD6, GALT, GAPDH, GATA3, GATA6, GBF1, GCNT2, GGT1, GIGYF2, GINS1, GLI3, GMPR2, GNA12, GNAI2, GOLGA7B, GOLGA8T, GPD1L, GPR137C, GPR157, GPX2, GRAMD4, GRB7, GRHL3, GRIK5, GRIN2C, GRP, GSDMC, GSDMD, GSTP1, GTF2H2, GYS2, H2BC9, H4C12, H4C6, HAUS8, HBD, HDAC3, HDAC7, HDHD2, HERC2, HEY2, HFE, HIC1, HIF1A, HIGD2A, HINFP, HIPK1, HLA-A, HLA-DRB1, HMCES, HMOX1, HNRNPD, HOXD3, HPCA, HPGDS, HRAS, HSD17B11, HSD17B6, HSF1, HSPA5, IFI6, IFT172, IFT22, IK, IKBKB, IKBKG, IL12B, IL17RA, IL20RB, IL7, IMPA2, INF2, INSRR, IRF8, IRGM, IRS1, ISG15, ISL1, ITGA10, ITGA8, ITGB1, ITGB1BP1, IZUMO1, KCNA5, KCNC1, KCNE4, KCNH1, KCNH2, KCNIP2, KCNQ1, KCNS3, KCTD17, KEL, KIF9, KIFC3, KIRREL1, KLF4, KLHL12, KLHL3, KLHL41, KMT2A, KRT4, KRT77, KRT78, LAMP1, LAMTOR1, LAMTOR2, LATS1, LCOR, LCP2, LHCGR, LILRA5, LIMK1, LLGL2, LOXL3, LPCAT1, LRP5, LRRC14, LRRC34, LRRC8E, LRRTM2, LSM7, LUM, LYG2, MACROH2A1, MAFF, MAIP1, MAN1B1, MAOB, MAP1B, MAP3K3, MAP3K4, MAPK13, MAPKAPK5, MAST4, MAVS, MCOLN3, MEF2A, MEI1, METTL14, MFSD2A, MLF1, MLH3, MMP14, MMP17, MPO, MRPL20, MSH4, MSL1, MT-ND4L, MTHFD2L, MTLN, MTOR, MUC16, MVB12A, MYDGF, MYF5, MYH6, MYH7, MYL3, NAF1, NAGS, NCK2, NDFIP1, NDUFAF1, NDUFS6, NDUFV3, NEFL, NEK8, NF1, NFATC2, NFKB1, NHERF1, NID1, NIPBL, NKIRAS2, NKX6-1, NLGN1, NOD2, NOG, NOTCH2, NR0B1, NR1H4, NR2F2, NR3C1, NR4A1, NR4A2, NR5A2, NT5E, NTN1, NTRK1, NTRK2, NTRK3, NUDT14, NUP58, OBSL1, OCRL, ONECUT1, OPRM1, OR10C1, OR11G2, OR11H1, OR2L8, OR2W3, OR51S1, OR5A2, OR5B12, OR5D13, OR5D16, OR7A5, OTOG, OXT, PAFAH1B1, PAK4, PAM, PARS2, PBK, PBRM1, PDCD1, PDE12, PDE4D, PEX1, PEX12, PEX2, PGS1, PHB1, PHLDB2, PHPT1, PHYKPL, PID1, PIK3C2A, PIK3C3, PIK3R1, PIK3R2, PLA2G6, PLCB1, PLET1, PLK1, PLPP4, PLTP, PLXNA3, PLXND1, POGLUT1, PPBP, PPIA, PPP1CA, PPP1R10, PPP1R9A, PRDM14, PRDM16, PRDX5, PRDX6, PREX1, PRKAA1, PRKCE, PRKD1, PRPF18, PRSS1, PRXL2C, PSAPL1, PSMA5, PSMD12, PSMF1, PTGIS, PTPN23, PTPRB, PTPRC, RAB11FIP3, RAB1A, RAB23, RAB27A, RABGEF1, RAC1, RAD51, RAD54L, RADIL, RAF1, RANBP2, RASA1, RBBP4, RBBP7, RBL1, RBSN, RECQL5, RELA, RERG, RGMA, RGN, RGS7, RGS8, RHBDF1, RHCG, RHOBTB2, RIC1, RIF1, RINT1, RNF128, RNF19A, RNF40, RNF43, ROR2, RPA2, RPGR, RPH3A, RPL11, RPL23, RPS13, RPS6KB1, RUBCNL, RUSC1, RUSC2, S1PR2, SART1, SATB2, SBNO2, SCAMP1, SCARB2, SCG5, SCNN1B, SCO1, SCRN1, SDK1, SEC31A, SEC61A1, SELENON, SEMA3G, SEMA6A, SESN2, SGSM2, SHANK2, SHC4, SHH, SKI, SKIC2, SLC11A1, SLC17A8, SLC18A3, SLC25A5, SLC30A5, SLC44A4, SLC48A1, SLC6A6, SLC7A1, SMARCAL1, SMARCE1, SMTNL1, SNAI2, SNAP29, SNCA, SNRPF, SNX8, SOD2, SOX8, SP3, SPAG17, SPATA13, SPDYA, SPEF1, SPP2, SRC, SREBF1, SRPK1, STAM2, STAP1, STAT1, STAT5A, STAU2, STX10, STX12, STX17, SUMF2, SUMO1, SUPT3H, SVIL, SYNGAP1, SYNJ2BP, TACR3, TAF7, TARDBP, TAS2R30, TBC1D24, TBK1, TBL2, TCAF2, TEAD2, TECR, TEK, TENM4, TFCP2L1, TGFB1, TGFBI, TGFBR3, TGM2, THRAP3, TM7SF3, TMBIM6, TMEM38A, TNF, TNFRSF10A, TNFRSF11B, TNFRSF21, TNIP2, TOR1B, TP53I13, TPCN1, TPTE, TPX2, TRADD, TRAF6, TRAT1, TREML4, TRIB2, TRIB3, TRIM15, TRIM27, TRIM49B, TRIM58, TRIM72, TRMO, TRMT10B, TRPC7, TRPM2, TRPM4, TSC1, TSPO, TSPYL5, TSSK1B, TSSK4, TUBB8, UFD1, USE1, USF3, USO1, USP17L2, UTP3, VAMP4, VAMP8, VCAM1, VCP, VDAC1, VEGFA, VPS35, VSTM5, WDR33, WNK4, WNT11, WNT3A, WNT7A, XRCC5, XRN1, YBX3, ZBED3, ZC3HC1, ZCWPW1, ZNF559, ZNF600, ZNF830, ZPR1, ZW10, ZWILCH

Column: mmc5.xlsx-h_all_v2022_1_Hs_symbols-Unnamed_303
Genes (646): ABCA2, ABCA6, ABI3, ABL1, ACKR4, ACOT11, ACSF3, ACTA2, ADGRA1, ADGRG1, AGT, AGTR2, AHSG, AIF1, AKR1C3, AKT3, AMBRA1, AMHR2, ANAPC13, ANKRD53, ANO6, APOA1, APPL2, AQP1, ARF6, ARHGAP17, ARHGAP23, ARHGAP44, ARHGEF10L, ARHGEF16, ARHGEF18, ARHGEF40, ARID2, ARK2C, ARL3, ARL8B, ASIC2, ASNS, ATAD3B, ATF4, ATG13, ATMIN, ATP10A, ATP13A3, ATP5F1A, ATP5F1B, ATP5F1D, ATP5MF, ATP6V0D2, ATP8B1, AVPR1B, BCHE, BCL2, BCL3, BCL6, BDKRB1, BECN1, BEND6, BICD1, BID, BIN3, BIRC2, BOD1L2, BOLA2, BRMS1, BRSK1, BSN, BTG1, BUB1B, BUB3, C1QB, C1QTNF7, C2CD2L, C4A, CACNG8, CALM3, CAMK4, CAND1, CCAR2, CCDC62, CCL11, CCL8, CD177, CD180, CD2, CD209, CD3E, CD4, CD81, CD8B, CDK1, CDK5RAP2, CEACAM1, CEP131, CEP135, CFAP20, CFAP221, CHCHD2, CHID1, CHMP6, CIAO2A, CLCA2, CLCC1, CLIC4, CLIC5, CLK1, CLN8, CLOCK, CLSTN1, CNIH2, CNOT12, CNTN6, CNTNAP2, COA8, COL27A1, COX4I2, COX8A, CPSF7, CPTP, CREB3L3, CTNNBIP1, CTSO, CTTN, CUBN, CX3CL1, CYP4F11, DAPK1, DBF4B, DBT, DCHS1, DEFA4, DEFA5, DEFB1, DEFB103A, DEFB114, DEFB136, DGKQ, DGKZ, DHDDS, DLL4, DNMT3A, DPAGT1, DRC4, DRD2, DRD4, DSN1, E2F2, ECT2, EDN1, EEF1B2, EGR1, EHHADH, EIF3H, EIF4E2, EIF4G1, EIF5A, EIF6, EIPR1, ELANE, ELF4, ELK1, EMC10, EMD, EN1, ENAH, ENO1, ENY2, EP300, EPB41L5, EPHA2, EPHA4, EPHA7, EPHB3, EPHB4, EPHX2, EPYC, ERN1, EXOC3L1, EYA1, F2, FAIM, FAS, FBXO31, FBXO6, FBXW7, FGF12, FGF19, FGF20, FGR, FIGNL1, FLNA, FLVCR1, FOXJ1, FOXO4, FOXS1, FUCA1, FUCA2, FXR1, FXR2, FZD4, GAB1, GAB2, GARIN1A, GATA3, GBP1, GEM, GFM1, GFUS, GHR, GHRL, GJA10, GJB2, GJB3, GLI2, GLI3, GOLGA8K, GPD1, GPHRB, GPR3, GRIN1, GRIN2D, GRIP1, GRM2, GSK3B, GTF2H3, GYS1, H2BC10, H2BC14, H2BC17, HARS2, HBE1, HCFC2, HCK, HHEX, HIPK2, HLA-DMB, HLA-F, HMGB1, HNF4A, HNRNPL, HPN, HPRT1, HRG, HSD17B14, HSPA1A, HTR1A, HTRA2, HYAL2, ID1, IDH1, IFI6, IFNG, IFT20, IKBKE, IL17RA, IL17RD, IL18, IL1A, IL1B, IL7R, IL9, IMPACT, INO80, INPP1, INSR, ISCU, ITGA4, ITGA6, ITGB2, JAG1, KAT2A, KATNBL1, KCNA6, KCNAB1, KCNC2, KCNE1, KCNH2, KCNN2, KCTD21, KCTD6, KDM2B, KDR, KEAP1, KEL, KHSRP, KIF12, KIF18A, KL, KLRK1, KMO, KMT2E, KRT27, LATS2, LBP, LGALS3, LGALS7B, LGR6, LIMK2, LIN7A, LIPT2, LLGL1, LONP2, LOXL4, LRIG1, LSM14A, LSM4, MAFB, MAL, MAP2, MAP2K1, MAP3K4, MAP3K5, MAP4K4, MAPK1, MAPRE1, MAS1, MC1R, MCOLN2, MCTP2, METAP1, METTL15, MKKS, MKNK1, MLST8, MMD2, MME, MMP16, MMP19, MMP2, MMP9, MMS19, MPPED2, MREG, MRPL44, MSX2, MT-ATP6, MT-ND5, MTMR2, MTOR, MYH3, MYL2, MYL4, MYLIP, MYO3A, NCBP3, NDC1, NDUFS8, NEDD8, NFATC1, NFE2, NFIA, NFKBIA, NGDN, NKD1, NKIRAS1, NKX3-1, NKX3-2, NLGN2, NLGN4X, NME1, NMT2, NNAT, NOP58, NOTCH1, NPM1, NPPA, NR1H2, NR2F6, NR4A1, NRG1, NRIP1, NSMF, NTRK1, NTRK3, NTSR1, NUP58, ODF2, OPA3, OR11H7, OR12D2, OR2AK2, OR2T8, OR4A15, OR51E2, OR51F2, OR5A1, OR5AN1, OR5D16, OR5W2, OR7C1, OR8B8, OSM, P2RX1, P2RY1, PAK6, PANX1, PAOX, PARD6A, PARG, PARP16, PDCD1LG2, PDE11A, PDE7B, PDPR, PER3, PEX13, PEX5, PFKFB2, PFKP, PFN4, PGA3, PGAM4, PHACTR1, PHF10, PHIP, PIAS4, PICK1, PIK3C2B, PIK3CA, PIK3R2, PIP4K2B, PIRT, PLA2G12A, PLA2G1B, PLAA, PLAC8, PLAUR, PLD2, PLEKHA1, PLEKHG2, PLEKHN1, PLOD3, PML, PMP2, PNPLA2, POFUT1, POR, PPID, PPP1R1B, PPP3R1, PRCP, PRKAA1, PRKACB, PRKD2, PRMT1, PRNP, PRPF6, PRSS2, PRXL2C, PSMA3, PSMA6, PSMB9, PTAFR, PTGS2, PTN, PTPRC, PTPRJ, PYCARD, RAB17, RAB21, RAB33B, RAB3A, RAB3D, RAB3GAP1, RAB5B, RAC2, RAD1, RADX, RAI14, RANBP3L, RASL11B, RBBP5, RBL2, RBMY1F, RCHY1, REC8, RECK, REST, REXO4, RFPL1, RGS4, RHBDD1, RHOA, RIMS2, RIPK1, RNASE7, RNF167, RNF19A, ROR1, RPL26, RPL5, RPS14, RPS6KA6, RUBCN, RYK, SACS, SAMHD1, SARM1, SCAMP1, SCARB1, SDCBP, SEC16A, SEMA4G, SEMA5A, SFTPD, SGSM2, SHISA6, SHOX2, SIPA1L3, SIRT7, SKIL, SLC10A1, SLC1A1, SLC25A6, SLC26A11, SLC29A1, SLC29A2, SLC39A14, SLC39A7, SLC39A8, SLC6A7, SLIT2, SLMAP, SLX1A, SLX4, SMAD4, SMIM20, SMPX, SNAI1, SNAP25, SNRPG, SNX10, SOD1, SORT1, SOX4, SOX9, SPCS1, SPDYE14, SPI1, SPINK8, SPOCK1, SQSTM1, SREBF2, SRPK2, ST6GALNAC3, STAT3, STAT5B, STING1, STK39, STOX1, STRN, STRN3, STX2, SUGP1, SV2C, SVIP, SYAP1, SYCP3, SYDE1, SYNGAP1, SYNJ1, TACR1, TAOK2, TARBP2, TAS2R31, TASOR, TBX3, TEK, TERT, TGFA, TGFBR1, THBS4, THPO, THRAP3, THY1, TIPARP, TLR9, TM2D1, TMEM237, TMEM88, TMEM9, TNF, TNFAIP3, TNFRSF11A, TNFSF10, TNFSF14, TOGARAM1, TPX2, TRADD, TRAF2, TRARG1, TREML1, TRIAP1, TRIM24, TRIM58, TRIP11, TRIP13, TRPC3, TRPM8, TSG101, TSSK6, TTL, TTPA, TUBB2B, TUBB3, TUBG1, TWF1, TWSG1, UBA52, UBASH3B, UBE2K, UBE2O, UBE3B, UBQLN1, UBR2, UGDH, UROS, USP22, VAMP4, VAV1, VIL1, VPS13A, VPS16, WAC, WDR45B, WDR46, WNK3, WNT10B, WNT2B, WNT7B, WTAP, XDH, XIAP, YTHDC1, ZBTB16, ZBTB37, ZBTB43, ZC3H12A, ZDHHC7, ZMIZ1, ZNF207, ZNF320, ZNF395, ZNF592, ZP4, ZW10

Column: mmc5.xlsx-h_all_v2022_1_Hs_symbols-Unnamed_304
Genes (649): AARS1, ABCA1, ABCA3, ABCA5, ABCB11, ABCB9, ABCD3, ACADVL, ACKR1, ACTBL2, ACVR2B, ADGRG3, ADIPOQ, AGT, AIF1, AIFM2, AIRE, AKT1, ALOX12B, ALS2, AMBP, AMIGO3, ANAPC2, ANK3, ANXA1, AP3D1, APOA1, APOA2, APP, APPL1, APPL2, AQP1, ARC, ARF6, ARHGAP32, ARRB1, ASXL3, ATP1A1, ATP5IF1, ATP5MJ, ATP5PB, ATP6V0A4, ATP6V0D2, ATP6V1A, ATP6V1C2, ATP7A, ATP8B2, ATXN7L3, AURKB, AVPR1B, AVPR2, B4GALT6, BABAM1, BAD, BCAN, BCAS3, BDKRB1, BDNF, BLOC1S1, BLOC1S5, BMF, BPGM, BPI, BTRC, BUB1, BUB3, C1QC, C1QTNF8, C2CD2L, C4B, CA3, CACNG7, CACTIN, CALCA, CAMK2N1, CAMTA2, CAPG, CAPN3, CASQ1, CAV1, CAV3, CCAR2, CCDC187, CCDC88A, CCL11, CCND1, CCND2, CD276, CD28, CD4, CD44, CD47, CD5, CDC42EP2, CDK13, CDK5R1, CELA2A, CHTOP, CLASP2, CLEC16A, CLIP1, CLK2, CLN8, COL23A1, CPAP, CPLANE1, CRADD, CREB3L4, CRTC2, CTSS, CUL4B, CUL7, CUZD1, CXCL10, CXCL8, CXCL9, CYB5R4, CYP39A1, DACT1, DAGLB, DAPK1, DAPK3, DARS2, DAXX, DBNL, DDI2, DDR2, DEFB134, DEFB4A, DHRS7C, DIP2A, DIP2B, DIPK2A, DNAJB2, DNAJC30, DPF3, DRD1, DRD3, DUSP1, DUSP11, DXO, E2F1, E2F3, ECI1, EDA2R, EDNRB, EEF1D, EEF1E1, EFHD1, EIF2S2, EIF4G3, ELANE, ELK1, ELMOD2, EML1, EN2, ENDOG, EP300, EPHA2, EPHA5, EPHB4, EPO, EPRS1, EREG, ERG, ERO1A, EXOSC2, EXOSC4, EXOSC9, EYA2, F2R, FADD, FAM220A, FANCL, FBN2, FBXO5, FBXW7, FCN3, FFAR3, FGFR1, FMR1, FOLR1, FOSL1, FOXA1, FOXO1, FRZB, FSTL4, FUT1, FUT2, FUZ, FXYD1, G6PD, GABARAPL1, GALR1, GANC, GBA1, GBP2, GDF1, GFI1, GHSR, GIGYF2, GIP, GK2, GLI2, GLP1R, GLRX2, GLUD1, GOLGA5, GOLGA6C, GOLGA8Q, GPAM, GPLD1, GPR4, GRB2, GRIN2A, GRM5, GSK3A, GSK3B, GSTM3, GTF2H4, GTPBP10, GUCA1B, H2BC12, H2BC15, H2BC4, H2BC8, H3C6, HAAO, HBG1, HCLS1, HDAC3, HDAC7, HECTD4, HELB, HES1, HIF1A, HLA-A, HLA-DPA1, HLA-DRB1, HMGB2, HNF4G, HNRNPK, HNRNPU, HPX, HSP90AB1, HSPA1B, HTR1B, HYAL2, HYAL3, IDI1, IFI16, IFNGR1, IFRD1, IGHMBP2, IGSF9B, IKBKB, IKBKE, IL11RA, IL17D, IL1B, IL1RAPL2, IMMP1L, INCA1, INO80D, INPP4A, INSRR, IQANK1, IQSEC1, IQSEC2, IRS1, IST1, ITGAV, ITGB3, IZUMO1, JADE2, KCNA7, KCNAB3, KCNQ1, KCTD7, KHK, KIF5B, KIFAP3, KIRREL1, KIT, KLK14, KLK7, L1CAM, LAPTM5, LBH, LDHB, LDLR, LGALS9, LHX8, LIX1, LMCD1, LMO4, LPA, LPAR1, LPIN2, LRP4, LRRC52, LSM4, LXN, LZTS2, MAG, MAP2K2, MAP3K5, MAP4, MAPK3, MAPKAPK5, MAPT, MARCO, MAST1, MATN1, MC1R, MCM8, MCUR1, MDK, MEN1, MESP1, METTL21C, MEX3C, MICAL1, MIGA2, MIIP, MIS12, MLKL, MLST8, MMRN1, MN1, MRI1, MRPS18B, MT-ATP8, MT-ND6, MT1HL1, MT3, MTHFD2L, MTMR3, MTOR, MYBL1, MYL3, MYLK, MYO6, MYOD1, NCSTN, NDUFV2, NEU1, NFE2L2, NFIL3, NFKB1, NFKBIB, NGEF, NHEJ1, NIBAN2, NKX2-8, NLGN2, NLRC3, NMB, NME2, NODAL, NOG, NOLC1, NOTCH2, NOX5, NPHS2, NPPB, NPSR1, NR1D1, NR1D2, NR1H4, NR4A1, NR4A2, NRARP, NRROS, NUMB, NUP205, NUP214, OBSCN, OC90, OPHN1, OR11A1, OR11H4, OR2L3, OR2T3, OR4D10, OR4D6, OR5W2, OR7A5, OR8G1, OR8H2, OSBPL3, OVOL2, OVOL3, OXT, P2RX4, P2RX7, P2RY4, PAK3, PARD3, PARVA, PCM1, PDGFA, PDGFB, PDGFRA, PDXK, PELI1, PELO, PER2, PEX14, PFKL, PFN1, PGA4, PI16, PIH1D1, PIK3C3, PIK3CA, PIK3CB, PINK1, PIP4K2A, PLBD2, PLEC, PLEKHB1, PLPPR3, PNPLA4, POM121, PPARD, PPARG, PPM1F, PPP1R9B, PPP3CA, PPP3CB, PPT1, PRDM11, PRDX6, PRKAA2, PRKACA, PRKCB, PRKCQ, PRKD2, PRKDC, PRODH, PRODH2, PRSS56, PRUNE2, PSMA1, PSMA7, PSMB11, PSMC2, PSMD14, PSME3, PTBP3, PTEN, PTGER3, PTGES2, PTPN6, PTPRD, PTPRH, PTPRZ1, PUM1, PXMP2, RAB15, RAB1B, RAB29, RAB3GAP2, RAB5A, RAB5C, RABEPK, RABGAP1L, RABGEF1, RAC3, RAN, RANBP2, RANGRF, RAP2A, RAP2B, RAP2C, RB1CC1, RBBP5, RBBP7, RBM38, RCAN1, RCHY1, RCOR1, RING1, RMI1, RNF19A, ROR1, ROR2, RORA, RORB, RPL7, RPS15, RPS6KA6, RPS8, RRAD, RRM1, RSBN1, SACM1L, SASH1, SCN4B, SCNN1G, SCP2, SCRIB, SCX, SDR16C5, SEC22B, SELENOS, SEMA6A, SEMG1, SEPTIN10, SEPTIN3, SERBP1, SERPINE3, SFRP1, SGMS2, SH2D5, SH3GL1, SHANK2, SIN3A, SLC1A1, SLC1A2, SLC20A2, SLC22A11, SLC23A2, SLC25A12, SLC25A5, SLC26A2, SLC2A10, SLC35E2B, SLC39A3, SLC41A1, SLC44A2, SLC6A8, SLC7A1, SLC7A5, SLCO1C1, SLIT2, SLITRK5, SMAD7, SMC1A, SMURF1, SNCA, SNX15, SNX25, SORL1, SOS1, SPAG17, SPEN, SPI1, SPTBN5, SQSTM1, SRC, SRF, SRGAP2, SRY, SSH1, STAR, STAT5A, STATH, STAU2, STX16, STX1A, STX8, SUFU, SULT1C3, SUPV3L1, SYTL3, TAF9B, TAOK2, TAPT1, TAS2R38, TBC1D25, TBC1D9B, TBCD, TBK1, TBX20, TERF1, TESK1, TF, TGFB1, TGFB2, TGFBR1, TGFBR3, THY1, TIAM1, TIMP3, TM9SF4, TMEM150B, TMEM17, TMEM203, TMEM38A, TMOD1, TNFRSF11A, TNFRSF1B, TNFSF11, TOMM40L, TOR1AIP1, TP53INP1, TPGS1, TRAF6, TREM2, TRIM44, TRPC6, TRPM8, TRPV4, TSNARE1, TTC21A, TTN, TUBB8, TXNIP, TYRO3, UBE3D, UBR1, ULK1, UNC80, UPF2, USP29, USP45, VAC14, VASH2, VAV1, VCAM1, VDAC3, VDR, VEGFB, VEGFD, VGLL2, VMP1, VPS13D, VTN, WDR41, WDR62, WDR70, WDR83, WNK2, WNT10B, WT1, WWOX, XBP1, XK, YBX1, ZBTB12, ZBTB7A, ZEB1, ZGPAT, ZNF497, ZWILCH, ZYG11B, ZZZ3

Column: mmc5.xlsx-h_all_v2022_1_Hs_symbols-Unnamed_305
Genes (646): ABCA2, ABCD4, ABL1, ACACB, ACOX2, ACSF3, ACSS1, ACTB, ADGRA2, ADGRB3, AFF2, AGTR1, AIF1, AIRE, AKAIN1, AKAP12, AKR1C3, AKT1, ALOX15, ALS2CL, AMBP, AMIGO3, AMN, ANAPC15, ANGPTL8, ANKRD23, AP1M2, APAF1, APBA1, APH1A, APOA1, APOC2, ARF3, ARFGAP1, ARG1, ARHGAP44, ARL13B, ASS1, ATAD5, ATF6, ATG5, ATM, ATP10D, ATP11A, ATP1A2, ATP2B4, ATP5F1C, ATP6V0C, ATP6V1C2, ATP6V1E1, AURKB, B4GALT5, BABAM2, BAG5, BAMBI, BBS4, BCHE, BCL10, BCL2, BCL9, BCR, BECN1, BGLAP, BMP4, BMPR1A, BRCA1, BRK1, BST2, BUB1B, C1QTNF12, C1QTNF9, C1R, C4A, C4BPA, C6, CADM4, CALCA, CALCB, CALHM1, CAMK2D, CANX, CAPN2, CAPN3, CARD10, CASQ2, CAV1, CAV2, CBL, CCDC125, CCDC141, CCDC51, CCDC69, CCL19, CCNYL1, CD22, CD46, CD47, CD80, CDC26, CDK1, CDK20, CDY2B, CELA1, CENPM, CENPT, CEP290, CFD, CHD8, CHORDC1, CHPT1, CHRDL1, CITED1, CLEC4A, CLK3, CNOT2, COL25A1, COL6A1, CPAP, CRADD, CRTC2, CSTB, CTSW, CUL1, CUL4A, CYRIB, DAXX, DCK, DDA1, DDR2, DEFA5, DEFB104B, DEFB124, DIABLO, DKC1, DKKL1, DLG5, DLGAP1, DNM3, DOP1B, DPCD, DRD4, DROSHA, DSG2, DYNLL2, DYRK1A, DYRK2, E2F1, E2F2, E2F4, EDNRA, EEF1G, EIF4A2, EIF4G1, EIF5A2, ELANE, ELK1, ELMO1, EMD, ENG, ENPP3, EPAS1, EPHA7, EPHB6, EPO, EPS8L2, EPX, ERBB2, ERCC2, ERN1, ESR1, ETHE1, EXOSC10, EYA3, EZH2, F2RL1, FBXO4, FBXW7, FCER1G, FCN3, FFAR2, FGF18, FGF21, FGFR3, FIBIN, FIZ1, FKBP1A, FLT1, FOXJ1, FOXO3, FOXP1, FSHB, FUT3, FXYD3, FYN, FZD2, FZR1, GABRQ, GAL, GAPDH, GATA4, GBA1, GBP3, GCG, GDF2, GJA1, GJB3, GLI3, GLUL, GOLGA1, GOLGA6D, GOLGA8O, GOSR2, GPR137B, GPR55, GPRASP3, GRIN2B, GRSF1, GSK3A, GSK3B, GSTO1, GSTP1, GUCA1A, H2AZ1, H2BC12L, H2BC17, H3C8, H4C13, HACL1, HBG2, HCN3, HDAC9, HEMK2, HES1, HLA-DMA, HLA-DPB1, HLA-DRB1, HLA-G, HMGN1, HOATZ, HOXA10, HPCA, HPS4, HPX, HRC, HSF1, HSPA1A, HSPA8, HTR2A, HTRA2, HYAL2, IFNA2, IFNGR2, IFT20, IFT52, IKBKE, IKBKG, IL10, IL1A, IMP4, INCENP, INHBA, INIP, INPP5A, INPP5J, INSM2, IRS1, ISL1, ISLR2, ITGA1, ITGB1, ITPA, IVD, JAK2, KAT8, KATNAL2, KCNA10, KCNV2, KDM1B, KDM5D, KDR, KIF13A, KIFBP, KIT, KITLG, KLF4, KLHL12, KLK12, KLK9, L3MBTL1, LARP1, LARP7, LDHD, LEP, LETM1, LGALS9C, LGR5, LIMK1, LNX2, LPAR1, LPCAT1, LPIN1, LSM14A, LSM2, LTBP4, LTK, MACF1, MACROH2A1, MADD, MAGI1, MAN1A1, MAP1A, MAP2K1, MAP2K5, MAP6, MAP9, MASP1, MATN2, MCF2L2, MCL1, MECP2, MED24, MEN1, MET, MFN2, MMP17, MMP25, MNAT1, MORC3, MPHOSPH8, MPP7, MRPL42, MRPS18A, MSANTD1, MT-CO1, MTG2, MTM1, MTNR1B, MYLK, MYO1C, MYO7A, MYOCD, NAA10, NAA38, NDFIP1, NDUFA1, NDUFV3, NEU2, NFKBIL1, NHLRC1, NKRF, NKX3-1, NKX6-1, NLK, NLRC3, NLRP2B, NME3, NOCT, NOP53, NOS2, NOTCH2, NOTCH3, NPY1R, NR1H2, NR1H4, NR1I3, NR2F2, NR5A2, NTN1, NTRK2, NUBP1, NUPR2, OLFM2, OPRM1, OR10R2, OR2J3, OR2M2, OR4D11, OR4D9, OR4F3, OR5AU1, OR5T3, OR7C2, OR8H2, OR8H3, OTUB1, OTX2, P2RX1, P2RX2, P2RY1, P2RY12, P2RY6, PAX6, PAX8, PDE2A, PDGFD, PDK1, PEX16, PEX5L, PFKM, PGAP1, PHC1, PHLDB1, PI4KA, PIK3CD, PIM1, PITPNM1, PIWIL1, PKLR, PKP4, PLA2R1, PLCG2, PLPP5, PLXNB1, PMAIP1, PNLIP, POGZ, POLDIP2, POM121, PPARG, PPM1A, PPP2R1B, PPP2R3C, PPP3CA, PPP3CB, PRDM10, PRDM12, PRF1, PRKACB, PRKCG, PRNP, PRPF19, PSAP, PSMA5, PSMB2, PSMB6, PSMB8, PSMB9, PSMC3IP, PSMD10, PTGER4, PTGS2, PTP4A1, PTPN14, PTPN22, PTPN6, PTPRJ, PTPRS, PTTG1, PVR, PZP, QDPR, RAB18, RAB29, RAF1, RAG2, RALA, RASA1, RB1, RBM24, RBMY1F, RC3H2, RCC2, RCHY1, RDX, RELA, REM2, REPS1, RESF1, RFC5, RGS20, RGS7BP, RHOA, RIMS1, RIMS2, RIMS3, RNF2, RNF25, RNF8, ROBO1, RPL30, RPL38, RPL7A, RPS16, RRAD, RRM2, RSPO3, RTN3, RUFY4, RUNX1, RYR2, S100A10, S1PR2, SAFB2, SANBR, SDCBP, SEC61G, SEMA3B, SEMA3D, SEMA5B, SEMG2, SEPTIN11, SERINC5, SERPINA6, SH3GL2, SHISA8, SHMT1, SIAH3, SIPA1L3, SIRPG, SIX1, SIX4, SKAP1, SKI, SLC1A3, SLC23A1, SLC25A12, SLC25A32, SLC25A4, SLC27A1, SLC38A9, SLC39A2, SLC39A4, SLC5A6, SLC6A9, SLC9A1, SLC9A9, SLCO3A1, SLPI, SMG6, SMURF2, SNAP23, SNTB2, SNX10, SNX11, SNX9, SOCS5, SOS2, SOX11, SOX13, SOX9, SPAG1, SPART, SPCS1, SPDYE10, SPRED1, SPRED2, SPTAN1, SQSTM1, SRC, SRR, SRSF9, STAC3, STAT5B, STK39, STMP1, STRA6, STX11, STX3, STXBP1, SUCNR1, SULT1A4, SULT1E1, SUPT6H, SUPT7L, SURF2, SV2C, SVIP, SYNM, SYT15, SYTL4, TACO1, TAF3, TARBP1, TAS1R2, TAS1R3, TBKBP1, TBX21, TESK1, TFAP4, TFDP2, TGFBR2, THBS1, THY1, TIAM1, TIE1, TLR2, TLR4, TLR9, TMEM109, TMEM161A, TMEM225, TMEM258, TMEM38B, TMPRSS3, TMSB4X, TNFRSF10A, TNFRSF19, TNFSF12, TNKS, TOR1A, TP53, TRAF6, TRPV2, TRPV6, TUBB, TUBB2B, TUBB8, UBE2C, UBE2N, UBE2V1, UBL5, UBR1, UCP2, UGCG, UGGT1, ULK1, UNC119, UNC13D, USH2A, USP13, VANGL2, VMA22, VPS33B, VPS9D1, VWC2, WBP1L, WDCP, WDR11, WDR18, WNK1, WNT1, WNT3A, WNT5A, WRAP53, WRAP73, WWTR1, XRCC2, XRCC6, YES1, YTHDF3, ZC3H11D, ZCCHC8, ZCWPW1, ZDHHC17, ZMIZ1, ZNF550

Column: mmc5.xlsx-h_all_v2022_1_Hs_symbols-Unnamed_306
Genes (638): ABCA2, ABCB11, ABL1, ACOX3, ACSBG2, ACSF3, ACTA2, ACTB, ACTL9, ACTN4, ADGRG5, ADNP, ADPRS, AFF4, AGO3, AGT, AGTR2, AICDA, AIF1, AIRE, AKAP6, AKAP8L, AKT1, ALAD, ALG14, ALKBH4, ANAPC2, ANXA1, APBA2, APBB1, APLNR, APLP1, APOD, APOE, ARHGAP15, ARHGEF10, ARHGEF9, ARID1A, ARIH1, ARTN, ASAH1, ASIC5, ASIP, ATF6, ATG9B, ATP1A3, ATP2B1, ATP2B4, ATP5F1E, ATP7A, AUTS2, BAD, BAG4, BAG6, BAIAP2L1, BCAS3, BCAT2, BCL3, BCO1, BICD2, BMP2, BMP7, BMPR1B, BOLA3, BRCA2, BRD7, BRMS1L, BTBD7, BUD31, C15orf62, C1S, C2CD5, C4B, C4BPB, C9orf72, CALR, CAMKK1, CAPN3, CAPZA1, CASR, CAT, CAV3, CBARP, CBFA2T3, CBLB, CCDC3, CCDC51, CCDC66, CCL2, CCL22, CCND1, CD209, CD244, CD4, CD44, CD53, CD6, CD74, CD81, CD83, CD86, CELA1, CFLAR, CHMP4A, CHMP4C, CLEC16A, CLEC2A, CLN8, CLOCK, CNIH2, COCH, COL28A1, COL6A2, CSF2RA, CTNNAL1, CTNNBIP1, CTRB2, CTSZ, CUL3, CWH43, CYFIP1, CYP7B1, DAB2, DAPK3, DCTD, DCTN3, DDX49, DDX59, DECR2, DEFA6, DENND1A, DGAT2, DNAJC2, DNPEP, DOCK8, DRD5, DUOX2, DUSP26, E2F1, E2F3, E2F5, EDA, EDN1, EDNRB, EEF2, EEF2K, EIF4G1, EIF5A, ELANE, ELK3, ELN, ELOVL1, ELSPBP1, ENO1, EOMES, EP300, EPB41, EPHA8, EPHB1, EPN1, EPO, ERAL1, ERBB2, ERBB3, ERCC2, ERCC3, ERO1A, ERRFI1, ESF1, ESR2, EVL, EXOC4, F2, F2R, F7, FAM20A, FBLL1, FBXL8, FBXO4, FBXO45, FER, FEZF1, FFAR2, FGF16, FGFR2, FKBP10, FLCN, FLI1, FRK, FSCN1, FUT5, G6PD, GAA, GALNT4, GALP, GAN, GATA1, GATA6, GBX2, GJB2, GK2, GLI1, GLI3, GLRX5, GLUL, GNAI1, GNAQ, GNG8, GNS, GOLGA5, GOLGA8H, GOLGA8M, GPER1, GPR137C, GPR37L1, GPS2, GPSM1, GRAMD4, GREM1, GRIN2C, GRM5, GSK3A, GSK3B, GSTM2, GSTO1, GUCA1B, GUCA1C, H2AB1, H2AC12, H2BC21, H3C11, HADHB, HBQ1, HCFC1, HDGFL2, HLA-DMB, HLA-E, HLX, HMOX1, HOMER3, HOXA1, HOXA11, HPS4, HRAS, HRG, HSF4, HSP90AB1, HSPA1B, HSPB8, HSPD1, HTR2C, HTR3D, HYAL1, IFIH1, IFNB1, IFNG, IFNL1, IFT172, IFT88, IGL, IGSF9B, IKZF3, IL12A, IL1B, IL1R2, IL20, IL37, INHBA, INHBB, INPP5B, INS, IST1, ISY1, ITGA10, ITGA2, ITGA2B, ITGA8, ITGB1, ITGB2, ITGB3, ITGBL1, JAK1, JMJD6, JPH4, JUP, KCNB1, KCNG3, KCNS1, KCP, KCTD17, KDM1A, KIF14, KIF4A, KIF5B, KIFBP, KIRREL1, KLF5, KLHL17, KLHL21, KRAS, KRT73, KXD1, LGALS1, LGALS3, LHFPL5, LIN7C, LMNA, LRP4, LRRC8B, LTA, LYN, MAN2A2, MAP1B, MAP2K2, MAP3K14, MAP6D1, MAPT, MARCKSL1, MARK2, MASP2, MATN3, MAVS, MBTPS1, MCTS1, MDK, MED30, MEF2C, MELK, MET, MEX3C, MIF, MIS18A, MMD2, MOGS, MOS, MRPS10, MSH2, MST1, MT-CO2, MTAP, MUS81, MUSK, MYBPC3, MYH14, MYO15A, MYO9A, MYOC, NAAA, NAGLU, NAPG, NCBP1, NDFIP1, NDST3, NDUFA2, NECTIN2, NFKB1, NHERF1, NKD1, NKX3-1, NLRC3, NME4, NOCT, NOG, NOL11, NONO, NOP9, NOTCH1, NOTCH4, NPC1, NPY2R, NPY4R, NR0B1, NR1H2, NR2E1, NR2F2, NR5A2, NSMF, NUP153, NUP37, NUPR1, OGG1, OGT, OPN1MW, OR10A3, OR10R2, OR10V1, OR11H7, OR2J1, OR2T29, OR2T33, OR2T35, OR4E2, OR4M2, OR5T3, OR8H3, P2RX1, P2RX4, P2RY2, P2RY6, PAFAH1B1, PAK1, PAN3, PCDH12, PCNA, PDE4A, PDK2, PER1, PEX2, PEX7, PHC2, PHF8, PIH1D2, PIK3CA, PIK3CG, PIWIL2, PJVK, PKM, PLA2G10, PLCH2, PLK4, PLN, PMP2, PMS2, PNP, POT1, POU4F2, PPARD, PPP1R10, PPP1R1C, PPP1R9B, PPP2CA, PPP2CB, PPP3CA, PPP3CB, PRDM13, PRDM14, PRKAA1, PRKAB1, PRKCD, PRKG2, PRKX, PROP1, PRPF31, PSD, PSEN1, PSENEN, PSMB1, PSMB9, PSMD2, PSME3IP1, PTBP2, PTCH1, PTN, PTPN11, PTPN2, PTPN23, PTPN3, PTPRO, PTPRZ1, PTTG1, PUM1, RAB11A, RAB12, RAB21, RAB3GAP1, RAD9A, RAET1G, RALB, RAP1A, RARA, RBM24, RCC2, RDX, RERG, RFXANK, RGS3, RHOA, RHOBTB1, RICTOR, RIMKLA, RNF31, RNF4, RNPC3, RO60, ROBO2, RPL11, RPL39, RPS12, RPS15, RPS17, RPS19, RPS27, RTN4, RTTN, RUNX1, RWDD3, RYR1, SANBR, SAV1, SBK1, SCN1B, SCNN1A, SCRIB, SDC4, SDE2, SEC11A, SEC16B, SEC22B, SEC24C, SEMA3E, SEMA3F, SENP6, SEPTIN2, SERPINA7, SERPINE2, SERPINF2, SH3GL3, SHANK2, SIGLEC9, SIRPG, SKI, SLC12A6, SLC17A8, SLC1A6, SLC25A21, SLC27A1, SLC30A1, SLC30A10, SLC30A5, SLC39A10, SLC39A12, SLC39A8, SLC5A9, SLC6A11, SLC6A3, SLC7A5, SMARCA4, SNX3, SNX7, SORCS3, SORL1, SOX17, SOX4, SP1, SPI1, SPRED1, SPTLC2, SRF, SRSF5, ST3GAL4, STAT6, STC2, STH, STT3A, STX10, STX4, STXBP3, SULT1A2, SUPT6H, SYNE1, SYT16, SYT9, TAF9B, TAFA5, TAP2, TARS1, TAS2R13, TBC1D2B, TBX21, TCAP, TEAD4, TERF1, TEX14, TGFA, TGFB3, TH, THBS1, THY1, TIMP3, TINF2, TKFC, TMEM201, TMEM33, TMSB4X, TNF, TNFSF13, TNFSF14, TNS2, TOMM70, TOP2A, TOP3A, TPR, TPSB2, TPST2, TRAF2, TREM2, TRIM14, TRIM23, TRIP13, TRPM3, TRPV4, TRPV6, TSC1, TSPAN12, TTC17, TTYH1, TUBB2B, TWIST1, UBAP2L, UBQLN4, UBXN4, UPK1B, USH2A, USP2, USP8, UTRN, UVRAG, VPS35, VPS54, VSTM5, WASHC2C, WDR24, WDR77, WFDC11, WNK1, WNK4, WNT3A, XRCC5, YIPF1, YY1, ZAP70, ZBTB45, ZNF296, ZNF410, ZNF423, ZNF683, ZNHIT3, ZPR1

Column: mmc5.xlsx-h_all_v2022_1_Hs_symbols-Unnamed_307
Genes (635): ABCA1, ABCA2, ABCB1, ABCE1, ABCG5, ABHD12, ABHD6, ABL1, ABL2, ACAT1, ACOT11, ACVRL1, ADIPOQ, ADRA1B, AGO3, AGXT, AIF1, AKAP17A, AKAP6, AKT1, ALKBH7, AMBRA1, AMELX, AMPD3, ANG, ANGPT1, ANKRD17, ANO1, ANXA2, ANXA3, AP1AR, AP5M1, APC, APLNR, APOA1, APOB, APOBEC1, APOC1, APOC3, APOE, APPL1, APPL2, ARF6, ARHGAP25, ARID1B, ASAP1, ASIP, ASL, ASPM, ATG5, ATMIN, ATOH1, ATP11B, ATP11C, ATP1A4, ATP2A1, ATP5F1A, ATP5F1D, ATP5ME, AURKA, AXIN2, BABAM2, BACE2, BACH1, BAD, BAG2, BAG6, BAK1, BAP1, BARHL1, BAX, BCKDHA, BCL2, BCL7C, BCR, BHLHE40, BID, BIN1, BIRC2, BMP15, BMP2, BMP6, BMPR2, BRK1, C14orf39, C2, C2CD2L, C2CD5, C4BPA, C5, C5AR1, C5AR2, CALD1, CAPZA2, CAT, CAV3, CBL, CBR1, CCDC154, CCDC170, CCDC51, CCL5, CCN3, CCNH, CD274, CD302, CD58, CD59, CD83, CDA, CDC16, CDC20, CDH1, CEACAM6, CENPV, CEP192, CEP57L1, CER1, CFAP221, CHMP4C, CIC, CLC, CLDN5, CLEC7A, CLIP3, CLNS1A, CLRN1, CLSTN2, CNOT2, CNOT7, COX6B1, CRACR2A, CSMD1, CTDSP1, CUL7, CXCL9, CYP4Z1, DAGLA, DARS1, DCK, DCT, DCTN2, DDAH1, DDB1, DDN, DEFB1, DENND4C, DHX34, DIAPH1, DICER1, DKKL1, DMXL2, DNAAF19, DOCK1, DOK4, DPF2, DPH1, DSCAML1, DSP, DUOX1, DYNC1LI1, DYNC1LI2, E2F6, ECM1, ECT2, EDN1, EDNRA, EEF2K, EHBP1L1, EIF2AK3, EIF2D, EIF5A, ELANE, ELK1, EML1, EML2, EMP2, ENSA, EPAS1, EPHB1, EPHB2, EPO, EPPIN, ERBB3, ERCC6, ESRRA, ETF1, ETV2, FABP1, FABP4, FADD, FAIM2, FAM220A, FBXL2, FBXL22, FBXO11, FBXO2, FCGR3A, FERD3L, FES, FGD4, FGFR4, FLCN, FLT1, FLT3, FN1, FOLR1, FOXC2, FSCN1, FSIP2, FUT6, FYN, FZD1, FZD5, GAA, GABBR1, GALR3, GBX2, GCH1, GCNT2, GDPD3, GGA1, GLI2, GNAS, GNL3, GOLGB1, GPR148, GPS2, GRIN2D, GRM6, GSK3B, GSTP1, GUCY2C, GUCY2F, H1-2, H2AJ, H2BC11, H2BC12, H2BC6, H2BC9, H3C1, HAP1, HBZ, HCK, HELZ2, HES1, HIPK1, HLA-DOA, HLX, HMGB1, HNRNPU, HOXA3, HPF1, HRAS, HSPA14, HSPA1A, HSPA5, HTR3D, HTRA4, ICA1, ICAM1, ID1, IFNG, IFT122, IFT54, IGF1, IGF1R, IGLL1, IL12B, IL20RB, IL22, IL23R, IL27, IL6, IMPDH2, INPP5B, INPP5D, INPP5K, INS, INTS1, IQGAP1, IRS2, ISL1, ITGA2B, ITGA5, ITGB3BP, ITGB7, JAG1, JARID2, JAZF1, JPH1, KAT2A, KCNA5, KCNC1, KCNS2, KCNS3, KDM4A, KDR, KIF23, KIF7, KLK5, KMT5C, KRT1, LAMTOR2, LGALS2, LGALS9, LIMA1, LONP2, LRP6, LRP8, LRRC4C, LYN, MAN2A1, MAP2, MAP2K2, MAP2K6, MAP3K10, MAP3K15, MAP3K5, MAPK14, MAPK8IP2, MAPK9, MARK2, MATR3, MBL2, MBP, MCIDAS, MCM3AP, MCOLN2, MEF2C, MEP1A, MGMT, MINK1, MNS1, MOB1A, MORC1, MORF4L2, MRE11, MRM3, MRPL13, MSTN, MSX1, MT-ATP6, MT-CO3, MTA1, MTAP, MTBP, MTMR2, MUL1, MYBPH, MYH6, NAA11, NAA50, NABP2, NAIF1, NAPA, NBEAL2, NCOR2, NCSTN, NDUFA3, NDUFS3, NENF, NF2, NKD2, NKX2-1, NLGN2, NLRC4, NLRP6, NLRP7, NMS, NNMT, NOC2L, NODAL, NOP9, NOTCH1, NPM1, NPSR1, NPTN, NPY5R, NR2F6, NR5A1, NRL, NRP1, NSD1, NTRK1, NUP153, NUP210, NUPR1, NVL, OGT, OPA1, OPN5, OR10D3, OR11H4, OR14C36, OR2B3, OR2M7, OR4E1, OR4F6, OR5T1, OR5T3, OR6X1, OR7C1, ORAI2, OTUD4, P2RX2, P2RX3, P2RX6, P2RX7, P2RY4, PAFAH2, PAK1, PAK5, PARD3, PARD6A, PCK1, PCSK1, PCYT1B, PDE4A, PDE4B, PDXP, PEX5, PGR, PHEX, PIAS2, PIDD1, PIGZ, PIK3C3, PIK3CB, PIK3R3, PINK1, PKHD1, PKM, PKP1, PLA2G1B, PLA2G6, PLEKHG3, PLP1, POMC, PORCN, PPARD, PPIL4, PPP1R9B, PPP2CA, PPP3CC, PRKAA2, PRKAB2, PRKACA, PRKCB, PRKCZ, PRKD2, PRL, PRNP, PRP4K, PSMB3, PSMB5, PTAFR, PTEN, RAB11A, RAB11FIP2, RAB18, RAD51, RAN, RAP1B, RAP1GAP2, RARB, RARRES2, REST, RGS11, RGS6, RHOU, RIF1, RIPK1, RIPK2, RND2, RNF103, RNF115, RNF167, RNF20, RNF5, ROBO2, RPL26, RPLP0, RPLP2, RPS15, RPS18, RPS19, RPS3, RRBP1, RREB1, RYK, RYR2, S100A8, SACK1D, SAPCD2, SCAF1, SCAMP5, SCN2B, SCNN1B, SDCBP, SEC24C, SEMA3E, SEMA4C, SEMA4G, SEMG1, SEPTIN3, SERPINA11, SERPINH1, SESN2, SFN, SFRP1, SGO2, SH3D19, SHANK3, SHISA6, SIRT2, SIRT6, SLAMF1, SLC1A1, SLC1A7, SLC22A14, SLC25A14, SLC25A35, SLC30A2, SLC30A8, SLC38A1, SLC39A14, SLC39A4, SLC40A1, SLC5A6, SLC6A12, SLC8B1, SLC9A4, SLC9C1, SMARCA2, SMARCB1, SMC5, SMPD3, SMTN, SMURF1, SNX12, SNX13, SNX3, SNX9, SOCS5, SOST, SOX12, SOX13, SP100, SPECC1, SPRED2, SPRR2A, SPRY4, SPTA1, SPTBN1, SRP54, SRRT, STAC3, STAU2, STK24, STMN1, STX1A, STXBP1, STYXL1, SULT1A1, SUN1, SUV39H1, SV2C, SYNJ2, TARBP2, TBC1D4, TBXA2R, TEAD1, TERF2, TERF2IP, TERT, TET2, TET3, TGFB1, TGFBR1, THBS2, TIFAB, TIMM21, TLR4, TM9SF2, TMC5, TNF, TNFRSF1A, TNFSF11, TNFSF13B, TP53, TPBG, TPST1, TPT1, TREM2, TRIM27, TRPC5, TSC2, TWF1, TWIST1, TXLNA, TXNDC5, UBE2B, UBE2Z, UBQLN4, UCN2, UGT1A4, UMOD, USP15, USP17L4, USP30, USP36, USP7, UTP14C, VAMP2, VCAM1, VEGFC, VEZT, VPS4B, VSTM2A, WDFY3, WDR44, WFDC11, WFDC9, WNK3, WWTR1, XCL1, YBEY, ZAR1, ZBTB16, ZIC3, ZNF346, ZNF566, ZNF846, ZP4
